Paper: PMC9226267
Gene lists read by software from the paper's tables and supplementary files (Rummagene). Names were converted to human gene symbols, whatever the organism studied; row order is not kept.

Column: 12063_2022_Article_289.pdf-15-Criteria; 12063_2022_Article_289.pdf-16-Criteria
Genes (6): C2 C3 C4A C5 C6 C7
